Gene lists read by software from the paper's tables and supplementary files (Rummagene). Names were converted to human gene symbols, whatever the organism studied; row order is not kept.

Genes (14): HSPG2 SDC4 GPC3 COL18A1 GPC5 SDC2 SDC3 GPC4 GPC2 GPC6 SDC1 GPC1 AGRN TGFBR3
Column: fped-11-1065521.nxml--Gene
Caption: GPC3, GPC4, HSPG2, COL18A1 and TGFBR3 were significantly upregulated in BA (Figure 1C and **Table 1**)  Logfc and p-value of heparan sulfate proteoglycansSDC1SDC2SDC3SDC4AGRNGPC1GPC2GPC3GPC4GPC5GPC6HSPG2COL18A1TGFBR3

Paper: PMC9932896
